Paper: PMC11939980
Gene lists read by software from the paper's tables and supplementary files (Rummagene). Names were converted to human gene symbols, whatever the organism studied; row order is not kept.

Column: cancers-17-00958.nxml-Table_1-Target
Genes (8): CD19 CD22 CD33 CD79B ERBB2 TF TNFRSF17 TNFRSF8

Column: cancers-17-00958.nxml-Table_2-Target
Genes (12): ALCAM CD276 CEACAM5 EGFR ERBB2 IL3RA MET ROR1 ROR2 SLC34A2 SLC39A6 TACSTD2
